Source: Rummagene, which extracts columns of genes from supplementary tables. Genes are given as human symbols even where the study used another organism, and not in the table's order.

Genes (5): IDO1, SLC7A5, IDO2, TDO2, SLC1A5
Column: bsr-42-bsr20221682.nxml--
Caption: **Table 2**  Numbers of cancers expressing singly and jointly kynurenine pathway enzymes and tryptophan transporters↓IDO2IDO1TDO2FAMIDKAT1SLC1A5SLC7A5

Paper: PMC9653095
